Paper: PMC4793332
Source: Rummagene, which extracts columns of genes from supplementary tables. Genes are given as human symbols even where the study used another organism, and not in the table's order.

Column: peerj-04-1750-s001.xls-A549_-_Classification_datasets-Experiment
Caption: ENCODE cell lines as well as in pancreatic islets (accession numbers are listed in **Table S1**)  Table S1  Click here for additional data file
Genes (27): ATF3, BCL3, BHLHE40, CEBPB, CREB1, CTCF, E2F6, ELF1, ETS1, FOSL2, FOXA1, FOXA2, GATA3, H2AZ1, JUND, PBX3, RAD21, REST, SIN3A, SIX5, SP1, TAF1, TCF12, TEAD4, USF1, YY1, ZBTB33

Column: peerj-04-1750-s001.xls-GM12878_-_classification_data-Experiment
Caption: ENCODE cell lines as well as in pancreatic islets (accession numbers are listed in **Table S1**)  Table S1  Click here for additional data file
Genes (59): ATF2, ATF3, BATF, BCL3, BHLHE40, BRCA1, CEBPB, CHD1, CHD2, CREB1, CTCF, E2F4, EBF1, EGR1, ELF1, ELK1, ETS1, EZH2, FOXM1, H2AZ1, IRF3, IRF4, JUND, MEF2A, MEF2C, MTA3, NFATC1, NFE2, NFIC, NRF1, PAX5, PBX3, PML, POU2F2, RAD21, RCOR1, REST, RFX5, RUNX3, RXRA, SIX5, SMC3, SP1, SPI1, SRF, STAT1, STAT3, TAF1, TBP, TCF12, TCF3, USF1, USF2, WRNIP1, YY1, ZBTB33, ZEB1, ZNF143, ZZZ3
